Source: Rummagene, which extracts columns of genes from supplementary tables. Genes are given as human symbols even where the study used another organism, and not in the table's order.

Genes (15): SLC4A4, SP8, CALB2, AKR1B10, PXDNL, ENPP5, RCAN2, FLRT2, CDH10, TMT1B, CNN1, C14orf132, UGT2B7, CYB5R2, CRHBP
Column: CMMM2017-7340565.nxml--Symbol
Caption: The corresponding variables are highlighted in Figure 9 and their gene names are shown. **Table 3**  Glioblastoma data: overview of the genes among pm variables with the largest marginal posterior selection probabilities in the model with either the uninformative or the informative priorACSMDAKR1B10CALB2CDH10CNN1CRHBPCYB5R2C14orf132ENPP5FLRT2METTL7BPXDNLRCAN2SLC4A4SP8UGT2B7

Paper: PMC5554576
